Source: Rummagene, which extracts columns of genes from supplementary tables. Genes are given as human symbols even where the study used another organism, and not in the table's order.

Genes (7): KRT1, KRT10, KRT3, KRT4, KRT5, KRT7, KRT9
Column: Supplementary_file_1.docx-0-ID; Supplementary_file_1.docx-3-ID; Supplementary_file_1.docx-11-ID

Paper: PMC13731276
